Gene lists read by software from the paper's tables and supplementary files (Rummagene). Names were converted to human gene symbols, whatever the organism studied; row order is not kept.

Genes (6): BUB1B, CLC, FAS, GAPDH, HIRA, NRG1
Column: 13068_2019_1543_MOESM1_ESM.docx-0-Gene
Caption: induce the dimorphic transition. To validate such a speculation, we designed media supplemented with **1**  Additional file 1. Additional figures and tables

Paper: PMC6714079
